Source: Rummagene, which extracts columns of genes from supplementary tables. Genes are given as human symbols even where the study used another organism, and not in the table's order.

Genes (13): CDC37, HSP90AA1, HSP90AB1, HSPA1L, HSPA2, HSPA5, HSPA8, HSPA9, HSPD1, LRPPRC, TUBA1C, TUBA3C, TUFM
Column: PD2011-153979.nxml--Gene
Caption: which were not detectable on the PINK1− gel (Figure 1(b)) and analyzed by MS (**Table 1**)  Potential interactors of PINK1LRPPRCHSP90AHSP90BGRP75GRP78HSPA1HSPA1LHSPA2HSPA8HSP60TUBA1CTUBA3CCDC37TUFM

Paper: PMC3062077
